Gene lists read by software from the paper's tables and supplementary files (Rummagene). Names were converted to human gene symbols, whatever the organism studied; row order is not kept.

Genes (296): AASDH, ABCA8, ABCC8, ACKR1, ADAT1, AFF4, AKAP12, ALG10B, ANO1, ARHGAP36, ARHGAP42, ARL5B, ARRDC3, ASPH, ATP11C, ATP13A3, BBS2, BCAT1, BECN1, BICC1, BIRC3, BORCS8-MEF2B, BRD2, BUB1, CA4, CACNA2D1, CALU, CAND1, CAPN5, CBFB, CCKBR, CCL3, CCL3L1, CCL4, CCL4L2, CCNI2, CD164, CDH11, CDH2, CES4A, CFAP97, CHIC2, CHL1, CIAPIN1, CLCN3, CLDN12, CLIC4, CLOCK, COL20A1, CPD, CPNE3, CPNE6, CRABP1, CUL2, CXADR, CXCL11, CYP51A1, DBF4, DDR1, DHCR24, DHCR7, DISP2, DLGAP3, DNAJB9, DNAJC27, DOC2A, DPY19L4, E2F6, EEA1, EFCAB13, EFTUD2, EGFR, EIF3C, ELK4, ENTPD2, ERO1A, ETNPPL, F2R, FAM171B, FAM47E-STBD1, FAR1, FBXO2, FEM1C, FGF2, FKBP14, FNDC3A, FOSB, FZD3, GALNT8, GAS2L3, GASK1B, GBE1, GDAP1L1, GLIS3, GOLT1B, GPR82, GPRC5A, GPX8, GSC, GTF2A1, HAPLN1, HBD, HBG2, HK2, HPCAL4, HS2ST1, HSPA13, HSPA1B, HYCC1, ICAM3, IFNAR1, IGF2BP3, IGFBP5, ILDR2, INA, INSIG1, ITGA2, ITGAV, ITGB1, ITGB8, JPH3, KIAA1586, KITLG, LAMA4, LAMP2, LANCL1, LCNL1, LGR4, LIFR, LMAN1, LMBR1, LONP1, LPL, LRRC58, LRRN3, LYSMD3, MANEA, MAP7D3, MBNL2, MBTPS2, MDM2, MED13, MET, MEX3C, MIDN, MOXD1, MRPL45, MRTFB, MTX3, MXRA5, MYO18A, NAA50, NAMPT, NDC1, NDRG1, NETO2, NKAIN4, NNAT, NOL11, NPY, NRCAM, NRP2, NSG2, NT5E, NTSR2, NUDT21, OSBPL8, P2RY1, P4HA1, PAICS, PBK, PCDH17, PCYOX1, PDGFRA, PDIK1L, PDK1, PDLIM5, PET117, PF4, PGAP1, PGM2L1, PIGN, PLOD2, PLPPR3, POT1, POU3F2, PPAT, PPBP, PPP1CB, PRKCG, PRODH, PRSS3, PTAR1, PTBP3, PTGDS, PYURF, RAB14, RASL10A, RBP4, RDH10, REST, RGS9, RIMOC1, RO60, RORB, RRM2, RSBN1, RSL1D1, RUNDC3A, S100P, SAPCD1, SC5D, SCGN, SCN1A, SCX, SEC24A, SEC24D, SEL1L, SEMA6B, SEZ6, SGO2, SIDT1, SIKE1, SLC25A36, SLC25A40, SLC30A1, SLC30A7, SLC35A3, SLC35A5, SLC35F5, SLC39A6, SLC4A4, SMAD5, SMARCAD1, SNCG, SNX13, SPAST, SPPL2A, SQLE, SRP72, SRSF1, SRSF10, SRXN1, SST, STMN2, SUGP1, TAGLN3, TBC1D19, TENT5A, TGFB1I1, THAP12, TICAM2, TIGD7, TM9SF2, TM9SF3, TMED5, TMED7, TMEM106B, TMEM123, TMEM181, TMEM205, TMX4, TNFRSF6B, TNPO1, TOP2A, TOR1AIP2, TRAM1, TRIB3, TSKU, TTC9B, TUBA8, TVP23B, TXNDC17, TXNDC5, UAP1, UBA2, UGCG, UGDH, UHMK1, USP1, USP32, VSTM2B, WASL, XPR1, YES1, YIPF5, YTHDF3, ZBTB41, ZC3HAV1L, ZFHX4, ZFP90, ZNF107, ZNF678, ZNF680, ZNF770, ZNF92
Column: Table_2.XLSX-a-UID
Caption: paired-end, stranded reads on an Illumina 2500. Normalized gene expression data is available as **Supplementary Table 2**  Normalized gene expression values for 6 matched GBM patient samples (12 total) obtained by RNA Sequencing  Click here for additional data file

Genes (7): APC, ATM, EGFR, FLT3, KIT, PIK3CA, TP53
Column: Table_1.XLSX-Sheet1-Unnamed_0
Caption: to cancer, as identified in the Catalog of Somatic Mutations in Cancer (COSMIC) database. **Supplementary Table 1**  Identification of genomic “hot spots” in matched GBM samples. (A,B) Matched samples and corresponding PDX (when available) from each patients are shown in a different color in the chart (total of 13 patients). En bloc sample is designated−1 and Myriad samples is designated−2. GBM179-1X corresponds to the PDX generated from GBM179-1; GBM179-2X designates the PDX generated from GBM 179-2 tissue. Genomic DNA from matched samples was extracted from fresh frozen tissues and sequencing was performed using the MiSeq machine in conjunction with the Illumina tumor amplicon panel. The numbers shown in each cell represent allele frequencies (VAF). VAF between 0.1 and 1 are within the sequencer's detection limit. Concordance in VAF between matched specimens and with the corresponding PDX are also shown  Click here for additional data file

Paper: PMC6843001
